Source: Rummagene, which extracts columns of genes from supplementary tables. Genes are given as human symbols even where the study used another organism, and not in the table's order.

Genes (18): ALK, APC, ATM, CTNNB1, ERBB4, FGFR3, FLT3, JAK3, KDR, KIT, MET, NOTCH1, PIK3CA, RET, SMAD4, SMO, STK11, TP53
Column: 13046_2019_1406_MOESM9_ESM.xlsx-NGS_all_data-Genes
Caption: tissues from the UMPh cohort of 22 patients diagnosed with bladder cancer (Additional file **9**)  Additional file 9: Table S9. NGS sequencing data for bladder cancer

Paper: PMC6819535
